Gene lists read by software from the paper's tables and supplementary files (Rummagene). Names were converted to human gene symbols, whatever the organism studied; row order is not kept.

Genes (22): CAPN8, CLDN4, ELF3, EPCAM, ERRFI1, GPRC5A, HOPX, IRX2, KRT18, KRT19, KRT7, KRT8, MUC1, NAPSA, RNASE1, SFTA2, SFTPB, SLC34A2, SPINK13, TCIM, WFDC2, ZFP36L1
Column: CAM4-11-2244.nxml--Gene_symbol
Caption: Specifically, as λ approached 0.**1**  Information of top 20 genes ranked according to AUC for single malignant cell distinguishing and genes included in the prediction modelKRT18KRT8NAPSAMUC1WFDC2SFTPBHOPXKRT7EPCAMKRT19SFTA2ZFP36L1ERRFI1C8orf4ELF3NKX2‐1RNASE1GPRC5ACLDN4SLC34A2IRX2CAPN8SPINK13

Genes (357): ABCC3, ADGRF5, AFF4, AGR2, AGR3, AGRN, AIF1, AK1, AKAP13, ALCAM, ALOX15B, ALOX5AP, ANGPTL4, ANK3, ANKRD36C, APLP2, AQP1, AQP3, AQP5, ARHGAP5, ASPH, ATF3, ATP11A, ATP1A1, ATP1B1, AZGP1, B2M, BAIAP2, BCAM, BCL2A1, BEX3, BTG1, C11orf96, C16orf89, C19orf33, C1orf162, C3, C4BPA, CANX, CAPN2, CAPN8, CCL3, CCL4, CCL5, CCND1, CD2, CD24, CD2AP, CD37, CD3D, CD3E, CD46, CD48, CD52, CD53, CD55, CD69, CD7, CD99, CDH1, CDKN1C, CEACAM5, CEACAM6, CEBPD, CLDN3, CLDN4, CLDN7, CLIC6, CLINT1, CLPTM1L, CORO1A, COTL1, CP, CPD, CRABP2, CREM, CST7, CTNNA1, CTNNB1, CTNND1, CTSE, CTSH, CTSW, CTTN, CXCL17, CXCL2, CXCR4, CYB5A, CYBA, CYP4B1, CYTIP, DMKN, DOK2, DPP4, DSTN, DUSP1, DUSP2, DUSP6, ECM1, EDN1, EFNA1, EGR1, EHF, ELF3, ELL2, EMP2, EMP3, EPCAM, EPS8, ERBB3, ERRFI1, EVI2A, EVI2B, F11R, F3, FAM13A, FASN, FCER1G, FCGR3A, FCHO2, FKBP5, FLNA, FMO5, FOLR1, FXYD3, FXYD5, FYB1, GADD45B, GADD45G, GDF15, GGTLC1, GIMAP4, GLIPR1, GLIPR2, GMFG, GNAS, GPR65, GPRC5A, GPSM3, GSTP1, GYPC, GZMA, GZMB, H1-0, H1-2, HCLS1, HCST, HMGB3, HOPX, HPGD, HSPA6, HSPB1, ID1, ID2, IFI27, IGFBP2, IL1R1, IL2RG, IL7R, INHBB, IRS2, IRX2, IRX3, ITGA2, ITGA3, ITGB2, ITGB6, ITPR3, JUND, KLF5, KLF6, KRT18, KRT19, KRT7, KRT8, LAMB3, LAPTM4B, LAPTM5, LCN2, LCP1, LDLR, LGALS3BP, LIMCH1, LLGL2, LMO3, LMO7, LPCAT1, LPP, LRRK2, LSP1, LSR, LST1, MACC1, MAL2, MALL, MAP1B, MARCHF6, MBIP, MDK, MET, MGLL, MGST1, MLPH, MPZL2, MT-ATP6, MT-CO3, MT-ND1, MT-ND5, MTUS1, MUC1, MUC21, MUC4, MUC5B, MVP, MYO6, NAPSA, NCOA7, NCOR2, NDRG1, NEDD4L, NEDD9, NET1, NIBAN2, NKG7, NKX2-1, NPC2, NQO1, OCIAD2, OCLN, OSMR, P4HB, PCBD1, PCSK1N, PDCD6, PDZK1IP1, PGC, PGRMC1, PHACTR3, PHLDA2, PIGR, PLPP2, PLS3, PLXNB2, PON2, PPA1, PPDPF, PPP1R14B, PPP1R18, PRDX5, PRSS8, PTPN13, PTPRC, PTPRF, PURA, RAB11FIP1, RAB25, RAC2, RASD1, RBPMS, RGCC, RGMB, RGS1, RHOB, RHOG, RNASE1, RNF213, RRAD, RUNX1, S100A10, S100A13, S100A14, S100A16, S100A6, S100A8, S100P, SAMSN1, SCGB3A1, SCGB3A2, SCNN1A, SDC1, SDC4, SDR16C5, SELENBP1, SELENOW, SERINC2, SERPINA1, SERPINH1, SESTD1, SEZ6L2, SFN, SFTA2, SFTPA1, SFTPA2, SFTPB, SFTPD, SH3BGRL3, SLA, SLC20A1, SLC22A31, SLC25A37, SLC2A3, SLC34A2, SLC5A3, SMIM14, SMIM22, SNX30, SOX4, SOX9, SPI1, SPINK1, SPINK13, SPINK5, SPINT2, SPRY4, SPTSSA, SRGN, SRRM2, SSR4, ST3GAL5, STARD10, STEAP4, STK4, SUSD2, TACC2, TACSTD2, TANC2, TCEAL9, TCIM, TFCP2L1, TFF3, TFPI, TIPARP, TKT, TM4SF1, TMC5, TMEM238, TNC, TNFSF10, TNNC2, TOP1, TRIB1, TSC22D1, TSPAN13, TSPAN3, TXNDC17, TYROBP, VEGFA, VMP1, VSTM2L, WEE1, WFDC2, WIPF1, WSB1, ZDHHC9, ZEB2, ZFP36L1, ZNF385B
Column: CAM4-11-2244-s001.docx-3-Gene_Symbol
Caption: stages and the others with early‐stage tumors. Detailed information is available in the Table **S1**  Table S1 Table S2 Table S3 Table S4  Click here for additional data file

Paper: PMC9160812
